Gene lists read by software from the paper's tables and supplementary files (Rummagene). Names were converted to human gene symbols, whatever the organism studied; row order is not kept.

Genes (848): ABCA10 ABCA5 ABCA8 ABHD2 ABHD3 ABTB3 ACKR3 ACOT11 ACOT7 ACSS1 ACTA2 ACTC1 ACVR2A ADAMTS1 ADAMTS3 ADAMTS5 ADAMTS9 ADGRD1 ADH1B ADM ADM2 ADRA2A ADRB2 ADTRP AFF3 AGTR1 AJUBA ALPK2 AMDHD2 AMOTL2 ANGPT1 ANLN ANP32E ANXA3 APBA1 APOBEC3B APOLD1 ARHGAP11A ARHGAP19 ARHGAP22 ARHGAP26 ARHGAP28 ARHGAP33 ARHGEF39 ARID5B ARL6IP1 ARMC9 ARRDC3 ASF1B ASPM ASPN ASS1 ATAD2 ATAD5 ATP1B1 ATRIP AUNIP AURKA AURKB B3GALT2 BAMBI BARD1 BCL11A BCL2L12 BCL7A BEST1 BEX4 BIRC5 BLM BMAL2 BORA BRCA1 BRCA2 BRI3BP BRINP1 BRIP1 BTG3 BUB1 BUB1B BUB3 C11orf87 C18orf54 C1QTNF2 C1RL C1orf198 C21orf58 C4orf46 C5orf34 C9orf40 CABCOCO1 CABLES2 CALCOCO1 CALD1 CAMK4 CASP2 CBR3 CBX2 CCDC102A CCDC102B CCDC15 CCDC150 CCDC170 CCDC18 CCDC34 CCDC77 CCL2 CCN4 CCN5 CCNA2 CCNB1 CCNB2 CCND1 CCNE2 CCNF CCP110 CCT6B CD274 CDC20 CDC25A CDC25B CDC25C CDC45 CDC6 CDC7 CDCA2 CDCA3 CDCA4 CDCA5 CDCA7 CDCA8 CDCP1 CDK1 CDK2 CDKN1C CDKN2C CDKN2D CDKN3 CDT1 CEBPD CEMIP CENPA CENPE CENPF CENPH CENPI CENPK CENPL CENPM CENPN CENPO CENPP CENPQ CENPT CENPU CENPW CEP128 CEP135 CEP152 CEP170 CEP55 CEP78 CEP85 CEP97 CFAP20DC CH25H CHAC1 CHAC2 CHAF1A CHAF1B CHN1 CHTF18 CIP2A CIT CITED2 CITED4 CKAP2 CKAP2L CKAP5 CKS1B CKS2 CLEC3B CLGN CLIC2 CLIC3 CLN6 CLSPN CNIH3 CNN1 CNN2 CNTRL CNTROB COL13A1 COL17A1 COL1A2 COL3A1 COL4A5 COL5A2 CPAP CPB1 CPEB1 CSE1L CSRP2 CTH CXCL5 CYP1B1 CYS1 DAAM2 DAB1 DAB2 DAPK1 DBF4 DBF4B DCBLD2 DCHS2 DCK DCLRE1B DCN DDIAS DDIT3 DDIT4 DDX11 DDX39A DEPDC1 DEPDC1B DEPP1 DHFR DHRS3 DIAPH3 DKK2 DLGAP5 DMC1 DMGDH DNA2 DNMT1 DNMT3B DONSON DSCC1 DSE DSN1 DTL DTYMK E2F1 E2F2 E2F7 E2F8 EBF2 EBP ECM2 ECT2 EDN1 EDNRA EFEMP1 EFHD1 EFNB2 EFNB3 EFR3B EGR2 ELAPOR1 ELOVL6 EME1 EMP2 ENC1 EPHB1 EPHB6 EPHX1 EPOR EPSTI1 ERCC6L ERI1 ERLIN1 ESCO2 ESM1 ESPL1 ETS2 ETV1 ETV4 EXO1 EXOSC9 EZH2 F3 FABP5 FAM107B FAM110A FAM110B FAM111A FAM111B FAM180A FANCA FANCB FANCD2 FANCG FANCI FANCM FAT4 FBXO32 FBXO43 FBXO5 FEN1 FGF10 FGF14 FGF2 FGF5 FGF9 FGFR2 FIGNL1 FIRRM FKBP5 FN3KRP FOS FOSL1 FOXC1 FOXM1 FOXRED2 FRAS1 FRMD4B G2E3 GABARAPL1 GARIN1A GAS2L3 GBP1 GDF15 GDNF GEN1 GFRA1 GINS1 GINS2 GINS3 GINS4 GK GMNN GPC4 GPR137C GPR3 GPR37 GPR68 GPRC5B GPRIN1 GRAMD1B GRAMD1C GRP GSTCD GSTM5 GTSE1 GXYLT2 H1-1 H1-2 H1-3 H1-4 H1-5 H2AC11 H2AC13 H2AC20 H2AC21 H2AC25 H2AX H2AZ1 H2BC11 H2BC12 H2BC13 H2BC15 H2BC18 H2BC21 H2BC26 H2BC4 H2BC5 H3C12 H3C13 H3C4 H4C11 H4C3 H4C8 HAPLN3 HAS2 HASPIN HAUS3 HAUS5 HAUS6 HAUS8 HBEGF HELLS HIRIP3 HJURP HMCN1 HMGA1 HMGA2 HMGB2 HMGB3 HMGN2 HMMR HPRT1 HR HROB HYLS1 ID2 ID4 IFIT2 IGF1 IGSF10 IL13RA2 IL16 IL6 INCENP INHBE INMT IQGAP3 IRAG1 ITGA11 ITGA2 ITGB3BP ITGB8 ITIH5 ITPKA ITPR3 ITPRIPL1 JADE2 JAG1 JAKMIP3 JPT1 JUNB KCNB1 KCNH1 KDM7A KIAA1549L KIF11 KIF14 KIF15 KIF18A KIF18B KIF20A KIF20B KIF22 KIF23 KIF24 KIF26B KIF2C KIF4A KIFC1 KLHL24 KNL1 KNSTRN KNTC1 KPNA2 KREMEN1 KRT7 KSR2 LBH LIG1 LIMA1 LIMCH1 LIMD1 LIMS2 LIN9 LMCD1 LMNB1 LMNB2 LMOD1 LPAR3 LPXN LRATD2 LRIG3 LRP8 LRR1 LRRC32 LRRC45 LRRC8C LRRCC1 LURAP1L MAB21L1 MAD2L1 MAF MAP3K8 MARCHF3 MASTL MCM10 MCM2 MCM3 MCM4 MCM5 MCM6 MCM7 MCM8 MEDAG MELK MEST MFSD2B MGARP MGME1 MIS18A MIS18BP1 MKI67 MKX MMD MMP1 MMRN2 MMS22L MND1 MNS1 MOV10L1 MPP4 MREG MSH2 MSH5 MSTN MT1M MT2A MTBP MTCL2 MTFR2 MTHFD1 MX1 MX2 MXD3 MXI1 MYBL2 MYEF2 MYH2 MYL9 MYORG MZT1 NASP NAV2 NCALD NCAPD2 NCAPD3 NCAPG NCAPG2 NCAPH NCAPH2 NCEH1 NDC1 NDC80 NEDD9 NEIL3 NEK2 NEMP1 NES NET1 NETO2 NEURL1B NGEF NNMT NR1D1 NR4A3 NRM NSD2 NTM NUAK1 NUF2 NUP107 NUP155 NUP188 NUP205 NUP50 NUP62 NUPR1 NUSAP1 ODAD2 OIP5 OLFML2B OLR1 OMD OPCML ORC1 ORC6 P2RX7 PABIR2 PAK1 PAK4 PALLD PAQR4 PARP2 PARPBP PASK PBK PCDH18 PCDH7 PCLAF PCNA PDE1C PDE3A PDE5A PDGFD PDGFRB PEAR1 PFKFB3 PGP PHACTR3 PHF19 PILRB PIM2 PIMREG PIR PKIA PKMYT1 PKN3 PLAC8 PLAT PLAU PLAUR PLEK2 PLK1 PLK4 PLPPR4 PLXDC2 PLXNA4 PLXNC1 PM20D2 PNP POC1A PODNL1 PODXL POLA1 POLA2 POLD1 POLE POLE2 POLQ PPL PRC1 PRDM8 PRICKLE1 PRIM1 PRKG2 PRLR PRR11 PRRX1 PSMC3IP PSMD2 PSRC1 PTGER2 PTH1R PTPN22 PTTG1 PTX3 PXK RAB11FIP2 RAB38 RAB39B RABGAP1 RACGAP1 RAD18 RAD51 RAD51AP1 RAD54B RAD54L RANBP1 RANGAP1 RAP1GAP2 RASGRP3 RASL11B RBL1 RBPJ RCAN2 RDH10 RDH5 RECQL4 RELT REXO1 REXO5 RFC2 RFC3 RFC4 RFC5 RFWD3 RFX8 RGS17 RGS20 RHEBL1 RHOBTB1 RHOBTB3 RHOJ RMI2 RNASEH2A RNF144B RNF150 RNF26 RNF41 ROR2 RPA1 RPL39L RPS6KA1 RPS6KA5 RRM1 RRM2 RTKN2 RTTN RUMY1 RUMY2 RUMY4 SAC3D1 SACK1D SAPCD2 SASS6 SCARA3 SCUBE3 SDC1 SDC2 SELENOP SEMA3D SEMA7A SERPINB2 SERPINH1 SERTAD4 SFRP2 SGCD SGCG SGO1 SGO2 SH3TC2 SHCBP1 SHISA4 SHMT1 SIGLEC15 SIPA1L2 SIPA1L3 SKA1 SKA3 SLC19A1 SLC20A1 SLC25A10 SLC29A1 SLC6A15 SLC9A9 SLCO4A1 SLF1 SMAGP SMC1A SMC2 SMC4 SMTN SNX18 SORBS2 SPAG5 SPARC SPC24 SPC25 SPIN4 SPRY2 SRGAP3 SSX2IP STAC STARD8 STIL STMN1 STRIP2 SULF2 SUV39H1 SYNE2 SYNPO2 SYTL2 TACC3 TAFA5 TBX3 TCF19 TCP11L2 TDP1 TEDC1 TEDC2 TEK TELO2 TET3 TEX30 TGFB3 TGM2 THBD THOP1 THRB THSD4 TICRR TIMELESS TIPE1 TJP2 TK1 TM4SF1 TMC7 TMEM106C TMEM150A TMEM158 TMEM201 TMEM45A TMEM51 TMEM71 TMEM97 TMPO TNFSF18 TONSL TOP2A TOPBP1 TOR4A TOX TOX2 TPD52L1 TPX2 TRAIP TRAPPC6A TRIB3 TRIM59 TRIP13 TROAP TSC22D3 TTF2 TTK TUBA1B TUBA1C TUBB4B TUBG1 TUFT1 TYMS UBALD2 UBE2C UBE2S UBE2T UBR7 UGCG UNC5B USP13 VAV3 VGLL3 VIT VRK1 VSIR WDHD1 WDR62 WDR76 WFDC1 WNT2 WNT5A WNT9A WRAP53 WWC1 XAF1 XDH XRCC2 YPEL2 ZGRF1 ZHX2 ZNF367 ZNF396 ZNF492 ZNF695 ZNF714 ZNF724 ZNF726 ZNF730 ZNF90 ZSCAN31 ZWILCH ZWINT
Column: 41598_2022_26217_MOESM2_ESM.xlsx-DEgenes_CTL-EV_FGF2-EV-Differentially_expressed_genes_when_comparing_FGF2-EV_to_CTL-EV
Caption: To investigate the effect of FGF**2**  Supplementary Information 2

Genes (873): ABCA10 ABCA5 ABCA8 ABHD2 ABHD3 ABTB3 ACKR3 ACOT11 ACOT7 ACSS1 ACTA2 ACTC1 ACVR2A ADAMTS1 ADAMTS3 ADAMTS5 ADAMTS9 ADGRD1 ADH1B ADM ADM2 ADRA2A ADRB2 ADTRP AFF3 AGTR1 AJUBA ALPK2 AMDHD2 AMOTL2 ANGPT1 ANLN ANP32E ANXA3 APBA1 APOBEC3B APOLD1 ARHGAP11A ARHGAP11B ARHGAP19 ARHGAP22 ARHGAP26 ARHGAP28 ARHGAP33 ARHGEF39 ARID5B ARL6IP1 ARMC9 ARRDC3 ASF1B ASPM ASPN ASS1 ATAD2 ATAD5 ATP1B1 ATRIP AUNIP AURKA AURKB B3GALT2 BAMBI BARD1 BCL11A BCL2L12 BCL7A BEST1 BEX4 BIRC5 BLM BMAL2 BORA BRCA1 BRCA2 BRI3BP BRINP1 BRIP1 BTG3 BUB1 BUB1B BUB3 C11orf87 C18orf54 C1QTNF2 C1RL C1orf198 C21orf58 C4orf46 C5orf34 C9orf40 CABCOCO1 CABLES2 CALCOCO1 CALD1 CAMK4 CASP2 CBR3 CBX2 CCDC102A CCDC102B CCDC15 CCDC150 CCDC170 CCDC18 CCDC34 CCDC77 CCL2 CCN4 CCN5 CCNA2 CCNB1 CCNB2 CCND1 CCNE2 CCNF CCP110 CCT6B CD274 CDC20 CDC25A CDC25B CDC25C CDC45 CDC6 CDC7 CDCA2 CDCA3 CDCA4 CDCA5 CDCA7 CDCA8 CDCP1 CDK1 CDK2 CDKN1C CDKN2C CDKN2D CDKN3 CDT1 CEBPD CEMIP CENPA CENPE CENPF CENPH CENPI CENPK CENPL CENPM CENPN CENPO CENPP CENPQ CENPT CENPU CENPW CEP128 CEP135 CEP152 CEP170 CEP55 CEP78 CEP85 CEP97 CFAP20DC CH25H CHAC1 CHAC2 CHAF1A CHAF1B CHN1 CHTF18 CIP2A CIT CITED2 CITED4 CKAP2 CKAP2L CKAP5 CKS1B CKS2 CLEC3B CLGN CLIC2 CLIC3 CLN6 CLSPN CNIH3 CNN1 CNN2 CNTRL CNTROB COL13A1 COL17A1 COL1A2 COL3A1 COL4A5 COL5A2 CPAP CPB1 CPEB1 CSE1L CSRP2 CTH CXCL5 CYP1B1 CYS1 DAAM2 DAB1 DAB2 DAPK1 DBF4 DBF4B DCBLD2 DCHS2 DCK DCLRE1B DCN DDIAS DDIT3 DDIT4 DDX11 DDX39A DEPDC1 DEPDC1B DEPP1 DHFR DHRS3 DIAPH3 DKK2 DLGAP5 DMC1 DMGDH DNA2 DNMT1 DNMT3B DONSON DSCC1 DSE DSN1 DTL DTYMK E2F1 E2F2 E2F7 E2F8 EBF2 EBP ECM2 ECT2 EDN1 EDNRA EFEMP1 EFHD1 EFNB2 EFNB3 EFR3B EGR2 ELAPOR1 ELOVL6 EME1 EMP2 ENC1 EPHB1 EPHB6 EPHX1 EPOR EPSTI1 ERCC6L ERI1 ERLIN1 ESCO2 ESM1 ESPL1 ETS2 ETV1 ETV4 EXO1 EXOSC9 EZH2 F3 FABP5 FAM107B FAM110A FAM110B FAM111A FAM111B FAM180A FANCA FANCB FANCD2 FANCG FANCI FANCM FAT4 FBXO32 FBXO43 FBXO5 FEN1 FGF10 FGF14 FGF2 FGF5 FGF9 FGFR2 FIGNL1 FIRRM FKBP5 FN3KRP FOS FOSL1 FOXC1 FOXM1 FOXRED2 FRAS1 FRMD4B G2E3 GABARAPL1 GARIN1A GAS2L3 GBP1 GDF15 GDNF GEN1 GFRA1 GINS1 GINS2 GINS3 GINS4 GK GMNN GPC4 GPR137C GPR3 GPR37 GPR68 GPRC5B GPRIN1 GRAMD1B GRAMD1C GRP GSTCD GSTM5 GTSE1 GXYLT2 H1-1 H1-2 H1-3 H1-4 H1-5 H2AC11 H2AC12 H2AC13 H2AC14 H2AC15 H2AC16 H2AC20 H2AC21 H2AC25 H2AC4 H2AC8 H2AX H2AZ1 H2BC11 H2BC12 H2BC13 H2BC14 H2BC15 H2BC17 H2BC18 H2BC21 H2BC26 H2BC3 H2BC5 H2BC9 H3C1 H3C10 H3C11 H3C12 H3C13 H3C2 H3C3 H3C4 H3C6 H3C7 H3C8 H4C1 H4C11 H4C12 H4C13 H4C2 H4C3 H4C4 H4C5 H4C8 HAPLN3 HAS2 HASPIN HAUS3 HAUS5 HAUS6 HAUS8 HBEGF HELLS HIRIP3 HJURP HMCN1 HMGA1 HMGA2 HMGB2 HMGB3 HMGN2 HMMR HPRT1 HR HROB HYLS1 ID2 ID4 IFIT2 IGF1 IGSF10 IL13RA2 IL16 IL6 INCENP INHBE INMT IQGAP3 IRAG1 ITGA11 ITGA2 ITGB3BP ITGB8 ITIH5 ITPKA ITPR3 ITPRIPL1 JADE2 JAG1 JAKMIP3 JPT1 JUNB KCNB1 KCNH1 KDM7A KIAA1549L KIF11 KIF14 KIF15 KIF18A KIF18B KIF20A KIF20B KIF22 KIF23 KIF24 KIF26B KIF2C KIF4A KIFC1 KLHL24 KNL1 KNSTRN KNTC1 KPNA2 KREMEN1 KRT7 KSR2 LBH LIG1 LIMA1 LIMCH1 LIMD1 LIMS2 LIN9 LMCD1 LMNB1 LMNB2 LMOD1 LPAR3 LPXN LRATD2 LRIG3 LRP8 LRR1 LRRC32 LRRC45 LRRC8C LRRCC1 LURAP1L MAB21L1 MAD2L1 MAF MAP3K8 MASTL MCM10 MCM2 MCM3 MCM4 MCM5 MCM6 MCM7 MCM8 MEDAG MELK MEST MFSD2B MGARP MGME1 MIS18A MIS18BP1 MKI67 MKX MMD MMP1 MMRN2 MMS22L MND1 MNS1 MOV10L1 MPP4 MREG MSH2 MSH5 MSTN MT1M MT2A MTBP MTCL2 MTFR2 MTHFD1 MX1 MX2 MXD3 MXI1 MYBL2 MYEF2 MYH2 MYL9 MYORG MZT1 NASP NATD1 NAV2 NCALD NCAPD2 NCAPD3 NCAPG NCAPG2 NCAPH NCAPH2 NCEH1 NDC1 NDC80 NEDD9 NEIL3 NEK2 NEMP1 NES NET1 NETO2 NEURL1B NGEF NNMT NR1D1 NR4A3 NRM NSD2 NTM NUAK1 NUDT18 NUF2 NUP107 NUP155 NUP188 NUP205 NUP50 NUP62 NUPR1 NUSAP1 ODAD2 OIP5 OLFML2B OLR1 OMD OPCML ORC1 ORC6 P2RX7 PABIR2 PAK1 PAK4 PALLD PAQR4 PARP2 PARPBP PASK PBK PCDH18 PCDH7 PCLAF PCNA PDE1C PDE3A PDE5A PDGFD PDGFRB PEAR1 PFKFB3 PGP PHACTR3 PHF19 PILRB PIM2 PIMREG PIR PKIA PKMYT1 PKN3 PLAC8 PLAT PLAU PLAUR PLEK2 PLK1 PLK4 PLPPR4 PLXDC2 PLXNA4 PLXNC1 PM20D2 PNP POC1A PODNL1 PODXL POLA1 POLA2 POLD1 POLE POLE2 POLQ PPL PRC1 PRDM8 PRICKLE1 PRIM1 PRKG2 PRLR PRR11 PRRX1 PSMC3IP PSMD2 PSRC1 PTGER2 PTH1R PTPN22 PTTG1 PTX3 PXK RAB11FIP2 RAB38 RAB39B RABGAP1 RACGAP1 RAD18 RAD51 RAD51AP1 RAD54B RAD54L RANBP1 RANGAP1 RAP1GAP2 RASGRP3 RASL11B RBL1 RBPJ RCAN2 RDH10 RDH5 RECQL4 RELT REXO1 RFC2 RFC3 RFC4 RFC5 RFWD3 RFX8 RGS17 RGS20 RHEBL1 RHOBTB1 RHOBTB3 RHOJ RMI2 RNASEH2A RNF144B RNF150 RNF26 RNF41 ROR2 RPA1 RPL39L RPS6KA1 RPS6KA5 RRM1 RRM2 RTKN2 RTTN RUMY1 RUMY2 RUMY4 SAC3D1 SACK1D SAPCD2 SASS6 SCARA3 SCUBE3 SDC1 SDC2 SELENOP SEMA3D SEMA7A SERPINB2 SERPINH1 SERTAD4 SFRP2 SGCD SGCG SGO1 SGO2 SH3TC2 SHCBP1 SHISA4 SHMT1 SIGLEC15 SIPA1L2 SIPA1L3 SKA1 SKA3 SLC19A1 SLC20A1 SLC25A10 SLC29A1 SLC6A15 SLC9A9 SLCO4A1 SLF1 SMAGP SMC1A SMC2 SMC4 SMTN SNX18 SORBS2 SPAG5 SPARC SPC24 SPC25 SPIN4 SPRY2 SRGAP3 SSX2IP STAC STARD8 STIL STMN1 STRIP2 SULF2 SUV39H1 SYNE2 SYNPO2 SYTL2 TACC3 TAFA5 TBX3 TCF19 TCP11L2 TDP1 TEDC1 TEDC2 TEK TELO2 TET3 TEX30 TGFB3 TGM2 THBD THOP1 THRB THSD4 TICRR TIMELESS TIPE1 TJP2 TK1 TM4SF1 TMC7 TMEM106C TMEM150A TMEM158 TMEM201 TMEM45A TMEM51 TMEM71 TMEM97 TMPO TNFSF18 TONSL TOP2A TOPBP1 TOR4A TOX TOX2 TPD52L1 TPX2 TRAIP TRAPPC6A TRIB3 TRIM59 TRIP13 TROAP TSC22D3 TTF2 TTK TUBA1B TUBA1C TUBB4B TUBG1 TUFT1 TYMS UBALD2 UBE2C UBE2S UBE2T UBR7 UGCG UHRF1 UNC5B USP13 VAV3 VGLL3 VIT VRK1 VSIR WDHD1 WDR62 WDR76 WFDC1 WNT2 WNT5A WNT9A WRAP53 WWC1 XAF1 XDH XRCC2 YPEL2 ZGRF1 ZHX2 ZNF367 ZNF396 ZNF492 ZNF695 ZNF714 ZNF724 ZNF726 ZNF730 ZNF90 ZSCAN31 ZWILCH ZWINT
Column: 41598_2022_26217_MOESM2_ESM.xlsx-DEgenes_CTL-EV_FGF2-EV-Unnamed_1
Caption: To investigate the effect of FGF**2**  Supplementary Information 2

Genes (620): ABHD2 ABHD3 ABTB3 ACOT11 ACOT7 ADAMTS3 ADRB2 ADTRP AMDHD2 ANLN ANP32E APBA1 APOBEC3B APOLD1 ARHGAP11A ARHGAP11B ARHGAP19 ARHGAP22 ARHGAP33 ARHGEF39 ARL6IP1 ASF1B ASPM ATAD2 ATAD5 ATRIP AUNIP AURKA AURKB BARD1 BCL2L12 BCL7A BIRC5 BLM BMAL2 BORA BRCA1 BRCA2 BRI3BP BRIP1 BTG3 BUB1 BUB1B BUB3 C18orf54 C1QTNF2 C21orf58 C4orf46 C5orf34 C9orf40 CABLES2 CAMK4 CASP2 CBR3 CBX2 CCDC15 CCDC150 CCDC18 CCDC34 CCDC77 CCNA2 CCNB1 CCNB2 CCND1 CCNE2 CCNF CCP110 CD274 CDC20 CDC25A CDC25B CDC25C CDC45 CDC6 CDC7 CDCA2 CDCA3 CDCA4 CDCA5 CDCA7 CDCA8 CDCP1 CDK1 CDK2 CDKN2C CDKN2D CDKN3 CDT1 CENPA CENPE CENPF CENPH CENPI CENPK CENPL CENPM CENPN CENPO CENPP CENPQ CENPT CENPU CENPW CEP128 CEP135 CEP152 CEP170 CEP55 CEP78 CEP85 CEP97 CFAP20DC CHAC2 CHAF1A CHAF1B CHTF18 CIP2A CIT CITED4 CKAP2 CKAP2L CKAP5 CKS1B CKS2 CLGN CLN6 CLSPN CNIH3 CNTRL CNTROB COL13A1 COL17A1 CPAP CPEB1 CSE1L CXCL5 DBF4 DBF4B DCBLD2 DCK DCLRE1B DDIAS DDX11 DDX39A DEPDC1 DEPDC1B DHFR DIAPH3 DLGAP5 DMC1 DNA2 DNMT1 DNMT3B DONSON DSCC1 DSN1 DTL DTYMK E2F1 E2F2 E2F7 E2F8 EBF2 EBP ECT2 EDNRA EFR3B ELOVL6 EME1 EMP2 ENC1 EPHB1 EPOR ERCC6L ERI1 ERLIN1 ESCO2 ESM1 ESPL1 ETS2 ETV1 ETV4 EXO1 EXOSC9 EZH2 FABP5 FAM107B FAM110A FAM111A FAM111B FAM180A FANCA FANCB FANCD2 FANCG FANCI FANCM FBXO43 FBXO5 FEN1 FGF5 FIGNL1 FIRRM FKBP5 FN3KRP FOSL1 FOXM1 FOXRED2 FRMD4B G2E3 GARIN1A GAS2L3 GDNF GEN1 GINS1 GINS2 GINS3 GINS4 GK GMNN GPR137C GPR3 GPR68 GPRIN1 GRAMD1B GRAMD1C GRP GSTCD GTSE1 H1-1 H1-2 H1-3 H1-4 H1-5 H2AC11 H2AC12 H2AC13 H2AC14 H2AC15 H2AC16 H2AC20 H2AC21 H2AC25 H2AC4 H2AC8 H2AX H2AZ1 H2BC11 H2BC12 H2BC13 H2BC14 H2BC15 H2BC17 H2BC18 H2BC21 H2BC26 H2BC3 H2BC5 H2BC9 H3C1 H3C10 H3C11 H3C12 H3C13 H3C2 H3C3 H3C4 H3C6 H3C7 H3C8 H4C1 H4C11 H4C12 H4C13 H4C2 H4C3 H4C4 H4C5 H4C8 HAS2 HASPIN HAUS3 HAUS5 HAUS6 HAUS8 HBEGF HELLS HIRIP3 HJURP HMGA1 HMGA2 HMGB2 HMGB3 HMGN2 HMMR HPRT1 HROB HYLS1 IL13RA2 INCENP IQGAP3 ITGA2 ITGB3BP ITPKA ITPR3 ITPRIPL1 JADE2 JPT1 KIAA1549L KIF11 KIF14 KIF15 KIF18A KIF18B KIF20A KIF20B KIF22 KIF23 KIF24 KIF2C KIF4A KIFC1 KNL1 KNSTRN KNTC1 KPNA2 KREMEN1 KSR2 LIG1 LIMD1 LIN9 LMNB1 LMNB2 LPAR3 LPXN LRP8 LRR1 LRRC45 LRRC8C LRRCC1 MAD2L1 MASTL MCM10 MCM2 MCM3 MCM4 MCM5 MCM6 MCM7 MCM8 MELK MFSD2B MGME1 MIS18A MIS18BP1 MKI67 MMD MMP1 MMRN2 MMS22L MND1 MNS1 MPP4 MREG MSH2 MSH5 MT1M MT2A MTBP MTCL2 MTFR2 MTHFD1 MXD3 MYBL2 MYEF2 MYORG MZT1 NASP NAV2 NCALD NCAPD2 NCAPD3 NCAPG NCAPG2 NCAPH NCAPH2 NCEH1 NDC1 NDC80 NEIL3 NEK2 NEMP1 NES NET1 NETO2 NEURL1B NGEF NR1D1 NRM NSD2 NTM NUF2 NUP107 NUP155 NUP188 NUP205 NUP50 NUP62 NUSAP1 OIP5 OLFML2B OPCML ORC1 ORC6 P2RX7 PABIR2 PAK1 PAK4 PAQR4 PARP2 PARPBP PASK PBK PCLAF PCNA PFKFB3 PGP PHF19 PILRB PIM2 PIMREG PKIA PKMYT1 PKN3 PLAT PLAU PLAUR PLEK2 PLK1 PLK4 PLXNA4 PM20D2 PNP POC1A PODXL POLA1 POLA2 POLD1 POLE POLE2 POLQ PRC1 PRDM8 PRIM1 PRKG2 PRLR PRR11 PRRX1 PSMC3IP PSMD2 PSRC1 PTGER2 PTPN22 PTTG1 RAB38 RACGAP1 RAD18 RAD51 RAD51AP1 RAD54B RAD54L RANBP1 RANGAP1 RAP1GAP2 RASGRP3 RASL11B RBL1 RBPJ RDH5 RECQL4 RELT REXO1 RFC2 RFC3 RFC4 RFC5 RFWD3 RFX8 RGS17 RGS20 RHEBL1 RMI2 RNASEH2A RNF26 RPA1 RPL39L RPS6KA1 RPS6KA5 RRM1 RRM2 RTKN2 RTTN RUMY1 RUMY2 RUMY4 SAC3D1 SACK1D SAPCD2 SASS6 SCARA3 SCUBE3 SDC1 SEMA7A SERPINB2 SGO1 SGO2 SH3TC2 SHCBP1 SHMT1 SIGLEC15 SIPA1L3 SKA1 SKA3 SLC19A1 SLC20A1 SLC25A10 SLC29A1 SLC6A15 SLCO4A1 SLF1 SMAGP SMC1A SMC2 SMC4 SMTN SPAG5 SPC24 SPC25 SPIN4 SPRY2 SRGAP3 SSX2IP STARD8 STIL STMN1 STRIP2 SUV39H1 SYNE2 TACC3 TBX3 TCF19 TDP1 TEDC1 TEDC2 TEK TELO2 TEX30 TGM2 THBD THOP1 THSD4 TICRR TIMELESS TIPE1 TJP2 TK1 TM4SF1 TMC7 TMEM106C TMEM158 TMEM201 TMEM51 TMEM71 TMEM97 TMPO TONSL TOP2A TOPBP1 TOR4A TOX2 TPX2 TRAIP TRIM59 TRIP13 TROAP TTF2 TTK TUBA1B TUBA1C TUBB4B TUBG1 TYMS UBALD2 UBE2C UBE2S UBE2T UBR7 UHRF1 USP13 VAV3 VRK1 WDHD1 WDR62 WDR76 WNT9A WRAP53 WWC1 XDH XRCC2 ZGRF1 ZNF367 ZNF492 ZNF695 ZNF714 ZNF724 ZNF726 ZNF730 ZNF90 ZWILCH ZWINT
Column: 41598_2022_26217_MOESM2_ESM.xlsx-DEgenes_CTL-EV_FGF2-EV-Unnamed_9
Caption: To investigate the effect of FGF**2**  Supplementary Information 2

Genes (253): ABCA10 ABCA5 ABCA8 ACKR3 ACSS1 ACTA2 ACTC1 ACVR2A ADAMTS1 ADAMTS5 ADAMTS9 ADGRD1 ADH1B ADM ADM2 ADRA2A AFF3 AGTR1 AJUBA ALPK2 AMOTL2 ANGPT1 ANXA3 ARHGAP26 ARHGAP28 ARID5B ARMC9 ARRDC3 ASPN ASS1 ATP1B1 B3GALT2 BAMBI BCL11A BEST1 BEX4 BRINP1 C11orf87 C1RL C1orf198 CABCOCO1 CALCOCO1 CALD1 CCDC102A CCDC102B CCDC170 CCL2 CCN4 CCN5 CCT6B CDKN1C CEBPD CEMIP CH25H CHAC1 CHN1 CITED2 CLEC3B CLIC2 CLIC3 CNN1 CNN2 COL1A2 COL3A1 COL4A5 COL5A2 CPB1 CSRP2 CTH CYP1B1 CYS1 DAAM2 DAB1 DAB2 DAPK1 DCHS2 DCN DDIT3 DDIT4 DEPP1 DHRS3 DKK2 DMGDH DSE ECM2 EDN1 EFEMP1 EFHD1 EFNB2 EFNB3 EGR2 ELAPOR1 EPHB6 EPHX1 EPSTI1 F3 FAM110B FAT4 FBXO32 FGF10 FGF14 FGF2 FGF9 FGFR2 FOS FOXC1 FRAS1 GABARAPL1 GBP1 GDF15 GFRA1 GPC4 GPR37 GPRC5B GSTM5 GXYLT2 HAPLN3 HMCN1 HR ID2 ID4 IFIT2 IGF1 IGSF10 IL16 IL6 INHBE INMT IRAG1 ITGA11 ITGB8 ITIH5 JAG1 JAKMIP3 JUNB KCNB1 KCNH1 KDM7A KIF26B KLHL24 KRT7 LBH LIMA1 LIMCH1 LIMS2 LMCD1 LMOD1 LRATD2 LRIG3 LRRC32 LURAP1L MAB21L1 MAF MAP3K8 MEDAG MEST MGARP MKX MOV10L1 MSTN MX1 MX2 MXI1 MYH2 MYL9 NATD1 NEDD9 NNMT NR4A3 NUAK1 NUDT18 NUPR1 ODAD2 OLR1 OMD PALLD PCDH18 PCDH7 PDE1C PDE3A PDE5A PDGFD PDGFRB PEAR1 PHACTR3 PIR PLAC8 PLPPR4 PLXDC2 PLXNC1 PODNL1 PPL PRICKLE1 PTH1R PTX3 PXK RAB11FIP2 RAB39B RABGAP1 RCAN2 RDH10 RHOBTB1 RHOBTB3 RHOJ RNF144B RNF150 RNF41 ROR2 SDC2 SELENOP SEMA3D SERPINH1 SERTAD4 SFRP2 SGCD SGCG SHISA4 SIPA1L2 SLC9A9 SNX18 SORBS2 SPARC STAC SULF2 SYNPO2 SYTL2 TAFA5 TCP11L2 TET3 TGFB3 THRB TMEM150A TMEM45A TNFSF18 TOX TPD52L1 TRAPPC6A TRIB3 TSC22D3 TUFT1 UGCG UNC5B VGLL3 VIT VSIR WFDC1 WNT2 WNT5A XAF1 YPEL2 ZHX2 ZNF396 ZSCAN31
Column: 41598_2022_26217_MOESM2_ESM.xlsx-DEgenes_CTL-EV_FGF2-EV-Unnamed_10
Caption: To investigate the effect of FGF**2**  Supplementary Information 2

Genes (661): ABCA10 ABCA5 ABTB3 ACKR3 ACOT7 ACSS1 ACTA2 ACTC1 ACVR2A ADAMTS3 ADAMTS5 ADAMTS9 ADGRD1 ADH1B ADM ADM2 ADRA2A ADRB2 ADTRP AFF3 AJUBA ALPK2 ANGPT1 ANKRD9 ANLN ANP32E ANPEP ANXA3 APBA1 APOBEC3B ARHGAP11A ARHGAP22 ARHGAP26 ARHGAP28 ARHGEF39 ARID5B ARL6IP1 ARMC9 ARRDC3 ASF1B ASPM ASPN ASS1 ATAD2 ATAD5 ATP6V1G3 AURKA AURKB B3GALT2 BAMBI BCL11A BCL2L12 BCL7A BIRC5 BLM BMAL2 BORA BRCA1 BRCA2 BRI3BP BRINP1 BRIP1 BUB1 BUB1B C11orf87 C1QTNF2 C1orf198 C21orf58 C9orf40 CABLES2 CALCOCO1 CALD1 CCDC102B CCDC15 CCDC150 CCDC170 CCDC34 CCL2 CCN4 CCN5 CCNA2 CCNB1 CCNB2 CCND1 CCNF CD274 CDC20 CDC25A CDC25C CDC45 CDCA2 CDCA3 CDCA4 CDCA5 CDCA7 CDCA8 CDCP1 CDK1 CDK2 CDKN2D CDKN3 CDT1 CEBPD CEMIP CENPA CENPE CENPF CENPH CENPI CENPK CENPM CENPN CENPO CENPT CENPW CEP128 CEP131 CEP152 CEP170 CEP55 CFAP20DC CH25H CHAF1A CHAF1B CHN1 CHTF18 CIP2A CIT CITED2 CITED4 CKAP2 CKAP2L CKS1B CKS2 CLIC2 CLIC3 CLN6 CLSPN CNIH3 COL13A1 COL17A1 COL3A1 COL5A2 COL6A6 CORO2B CPB1 CPEB1 CSE1L CSMD2 CSRP2 CXCL5 CYP1B1 CYS1 DAAM2 DAB1 DAPK1 DBF4B DCBLD2 DCHS2 DDIAS DDIT3 DDX11 DEPDC1 DEPDC1B DHFR DHRS3 DIAPH3 DKK2 DLGAP5 DNMT1 DNMT3B DPF1 DSE DTL E2F1 E2F2 E2F7 E2F8 EBF2 EBP ECM2 ECT2 EDN1 EFEMP1 EFNB2 EFR3B EGR2 ELOVL6 EME1 EMP2 ENC1 EPHB1 EPHB6 EPOR ERCC6L ESCO2 ESM1 ESPL1 ESYT3 ETV1 ETV4 EXO1 EZH2 F3 FAM110A FAM111A FAM111B FAM161A FAM180A FANCA FANCD2 FANCG FANCI FAT4 FBXO32 FBXO43 FBXO5 FEN1 FGF10 FGF14 FGF2 FGF5 FGF9 FGFR2 FIGNL1 FIRRM FKBP5 FOSL1 FOXM1 FOXRED2 FRAS1 FRMD4B FZD8 GABARAPL1 GARIN1A GAS2L3 GBP1 GDNF GEN1 GINS1 GINS2 GINS3 GINS4 GLRX GMNN GPR3 GPR37 GPR68 GPRIN1 GRAMD1B GRAMD1C GRP GSTCD GTSE1 H1-1 H1-2 H1-3 H1-4 H1-5 H2AC11 H2AC13 H2AC21 H2AX H2BC11 H2BC12 H2BC13 H2BC15 H2BC18 H2BC21 H2BC26 H2BC4 H2BC5 H3C12 H3C13 H3C4 H4C11 H4C3 H4C8 HAS2 HASPIN HAUS5 HAUS8 HBEGF HELLS HIRIP3 HIVEP3 HJURP HMGA1 HMGA2 HMGB2 HMGB3 HMMR HOXB4 HPRT1 HR HROB HSPB3 ID2 ID4 IFIT2 IGF1 IL13RA2 IL15 IL16 IL6 INCENP INHBE INMT IQGAP3 IRAG1 ITGA11 ITGA2 ITGB8 ITIH5 ITPKA ITPR3 JADE2 JAG1 KCNC4 KCNH1 KDM7A KIAA1549L KIF11 KIF14 KIF15 KIF18A KIF18B KIF20A KIF20B KIF22 KIF23 KIF24 KIF2C KIF4A KIFC1 KLHL24 KNL1 KNSTRN KNTC1 KPNA2 KREMEN1 KRT7 KSR2 L3MBTL3 LBH LIG1 LIMA1 LIMCH1 LMCD1 LMNB1 LMNB2 LMOD1 LPAR3 LPXN LRATD2 LRIG3 LRP8 LRRC32 LRRC45 LRRC8C LURAP1L MAD2L1 MAP3K8 MARCHF3 MASTL MATCAP1 MCM10 MCM2 MCM3 MCM4 MCM5 MCM7 MCM8 MEDAG MELK MEST MFSD2B MGARP MKI67 MKX MMD MMP1 MMRN2 MND1 MNS1 MPP4 MREG MT1M MT2A MTBP MTCL2 MTFR2 MTHFD1 MXD3 MYBL2 MYEF2 MYH15 MYH2 NCALD NCAPD2 NCAPD3 NCAPG NCAPG2 NCAPH NCEH1 NDC1 NDC80 NEDD9 NEIL3 NEK2 NEK7 NEMP1 NES NETO2 NEURL1B NLGN1 NNMT NR1D1 NRM NSD2 NTM NUF2 NUPR1 NUSAP1 OIP5 OLFML2B OLR1 OMD OPCML ORC1 ORC6 PAK1 PAK4 PALLD PARPBP PASK PBK PCDH7 PCLAF PCNA PDE1C PDE3A PDE5A PDGFD PGP PHACTR3 PHF19 PIK3R3 PIMREG PIR PKIA PKMYT1 PKN3 PLAC8 PLAT PLAU PLAUR PLK1 PLK4 PLPPR4 PLXDC2 PLXNA4 PLXNC1 PNP POC1A PODXL POLA1 POLA2 POLD1 POLE POLE2 POLQ POU2F2 PRC1 PRDM8 PRICKLE1 PRIM1 PRKG2 PRLR PRR11 PRRX1 PSD4 PSMC3IP PSRC1 PTGER2 PTPN22 PTTG1 PTX3 PXK RAB11FIP2 RAB38 RAB39B RABGAP1 RACGAP1 RAD51AP1 RAD54B RAD54L RADX RANGAP1 RASGRP3 RBL1 RBM14 RBPJ RDH10 RECQL4 REEP4 RFC2 RFC3 RFC5 RFWD3 RFX8 RGS17 RGS20 RHEBL1 RHOBTB1 RMI2 RNASEH2A RNF144B RNF150 RNF26 RNF41 RPS6KA1 RRM1 RRM2 RTTN RUMY2 RUMY4 SAC3D1 SACK1D SAPCD2 SCARA3 SCUBE3 SDC1 SDC2 SEMA3D SEMA7A SERPINB2 SERPINH1 SERTAD4 SF3A2 SGCD SGCG SGO1 SGO2 SH3TC2 SHCBP1 SIGLEC15 SIPA1L2 SIPA1L3 SKA1 SKA3 SLC19A1 SLC20A1 SLC29A1 SLC6A15 SLC7A11 SLC9A9 SLCO4A1 SMAGP SMC1A SMC2 SMC4 SMTN SNX18 SORBS2 SPAG5 SPARC SPC24 SPC25 SPRY2 SRGAP3 SSX2IP STAC STARD8 STIL STMN1 STRIP2 STX1A SULF2 SUV39H1 SYNE2 SYNPO2 SYTL2 TACC3 TAFA5 TBX3 TCF19 TCP11L2 TEDC1 TEDC2 TEK TGFB3 TGM2 THBD THBS1 THRB THSD4 TICRR TIMELESS TIPE1 TIPE3 TJP2 TK1 TM4SF1 TMEM150A TMEM154 TMEM158 TMEM200A TMEM45A TMEM51 TMEM97 TMPO TNFSF18 TOP2A TOR4A TOX TOX2 TPD52L1 TPX2 TRAPPC6A TRIB3 TRIP13 TROAP TSC22D3 TTK TUBA1B TUBA1C TUBB4B TUBG1 TUFT1 TYMS UBALD2 UBE2C UBE2S UBE2T UBR7 UGCG VAV3 VGLL3 VSIR WDHD1 WDR4 WDR62 WDR76 WNT2 WNT5A WNT9A WRAP53 WWC1 XDH XRCC2 XRCC3 ZGRF1 ZNF367 ZNF396 ZNF425 ZNF695 ZNF90 ZSCAN31 ZWILCH ZWINT
Column: 41598_2022_26217_MOESM2_ESM.xlsx-DEgenes_FGF2-EV_FGF2-EV_Ab-Differentially_expressed_genes_when_comparing_anti-FGF2_treated_FGF2-EV_to_FGF2-EV
Caption: To investigate the effect of FGF**2**  Supplementary Information 2

Paper: PMC9780220 (part 1 of 2)
